Paper: PMC12691002
Source: Rummagene, which extracts columns of genes from supplementary tables. Genes are given as human symbols even where the study used another organism, and not in the table's order.

Column: cells-14-01905.nxml-Table_3-Target_s
Genes (17): CTSK, CYLD, EIF2AK2, FGF21, HMOX1, LGR4, MAFB, MITF, MMP9, NFIA, NFIX, PTEN, SKP2, TAB2, TGIF2, TNFRSF11A, TRAF6
